Source: Rummagene, which extracts columns of genes from supplementary tables. Genes are given as human symbols even where the study used another organism, and not in the table's order.

Genes (10): ATP5PF F10 F11 F12 F2 F3 F5 F7 F8 F9
Column: 41598_2025_Article_91270.nxml-Table_4-Fun; 41598_2025_Article_91270.nxml-Table_5-F; 41598_2025_Article_91270.nxml-Table_6-F; 41598_2025_Article_91270.nxml-Table_7-F; 41598_2025_Article_91270.nxml-Table_8-F; and 1 more

Paper: PMC11850866
